Paper: PMC6689129
Gene lists read by software from the paper's tables and supplementary files (Rummagene). Names were converted to human gene symbols, whatever the organism studied; row order is not kept.

Column: copd-14-1741.nxml--Genes
Genes (5): SIRT1, MUC5AC, IL6, IL17A, GAPDH
